Gene lists read by software from the paper's tables and supplementary files (Rummagene). Names were converted to human gene symbols, whatever the organism studied; row order is not kept.

Genes (12): VIM, CHI3L1, IGFBP2, IGFBP3, VEGFA, MMP9, FABP7, EGFR, SPARC, CD44, DLL3, TNC
Column: 11060_2011_Article_793.nxml--Gene_symbol
Caption: low-grade gliomas may be an indication of genes that are involved in gliomagenesis (Table **3**)  Genes frequently found to be overexpressed in glioblastoma compared with either normal brain tissue or low-grade gliomasCD44DLL3EGFRFABP7IGFBP2IGFBP3MMP9SPARCTNCVEGFACHI3L1VIM

Paper: PMC3337398
